Paper: PMC7424021
Source: Rummagene, which extracts columns of genes from supplementary tables. Genes are given as human symbols even where the study used another organism, and not in the table's order.

Column: Table_2.xlsx-Genome_sequenced-Unnamed_6
Caption: Eighty-one Japanese M. pneumoniae strains were sequenced in this study (**Supplementary Table 2**)  Click here for additional data file
Genes (5): CDK2AP1, IL24, MMP11, ST14, ST7
